Paper: PMC8957135
Gene lists read by software from the paper's tables and supplementary files (Rummagene). Names were converted to human gene symbols, whatever the organism studied; row order is not kept.

Column: 12984_2022_Article_1013.nxml--LEMS_score
Caption: lateralized parameters. In some cases, single parameters were not obtained, as reported in Table **1**  iSCI demographicsL3C3C4T4T7C5T3L1T12
Genes (7): C3, C4A, C5, CD4, CD6, CYRIB, SLC25A5
